Paper: PMC13043102
Gene lists read by software from the paper's tables and supplementary files (Rummagene). Names were converted to human gene symbols, whatever the organism studied; row order is not kept.

Column: jciinsight-11-189825-s135.xlsx-Supplemental_table_S5-Unnamed_7
Genes (135): CCL3 NEDD9 CRIP1 GIMAP4 CMC1 CD3G PPP1R18 TNF METRNL PRF1 HLA-DPB1 IGFBP4 IFNGR1 SLC30A1 RPL38 PLEK DUSP1 S100A6 CD74 ZFP36 CD7 RPS12 S100A11 CD52 PPP1R16B HLA-DRB1 DDIT4 OASL RPLP0 RBM38 IFIT2 TLE5 XCL2 MT-ATP8 HLA-DRB5 TAGLN2 CXCR4 KLRC2 ELL2 RPL36A VIM FOS ACTG1 GZMH DIP2A SELPLG SELL JUND ZC3HAV1 PMAIP1 RHEBL1 NFKBIZ LTB ISG15 GZMA MYL12A TSPYL2 C1orf162 GIMAP7 CCL5 FCER1G GPR183 MT-ATP6 LIPA CCL4 TCF7 IRF1 PSMB10 MYOM2 MT1G RPS29 IL32 FCGR3A RAB5IF RPL39 CAPG AREG MAFF HOPX UCP2 NFKBIA TNFAIP3 LGALS3 ZNF331 ETV3 DUSP2 PDE4D SPTSSB FGR CD44 RPS27 HLA-DPA1 JUN BTG2 GATA3 COTL1 RPS21 LAG3 CX3CR1 PLAAT4 CD3E RPL17 KLRC1 CD3D PTGER4 KLRC3 MT1X SGCD ACTB PABPC1 TAMALIN CREM IFIH1 HERC5 IL2RB CORO1A IFIT1 CSRNP1 PTMS RPS26 CLIC3 RAC2 XCL1 CDKN1A GZMK CEMIP2 IL7R MT1E NR4A2 CD69 PER1 CLIC1 MT2A MAP3K8 IFIT3
